Paper: PMC4751236
Gene lists read by software from the paper's tables and supplementary files (Rummagene). Names were converted to human gene symbols, whatever the organism studied; row order is not kept.

Column: supp_msv225_TableS5.xlsx-XCIY_CN_3SAS_1__Jul28_combXCI_b-Unnamed_2
Caption: Supplementary Data
Genes (611): ABCB7, ABCD1, ACE2, ACOT9, ACSL4, ACTRT1, ADGRG2, ADGRG4, AFF2, AGTR2, AIFM1, AKAP14, AKAP4, ALAS2, ALG13, AMELX, AMER1, AMMECR1, AMOT, ANOS1, AP1S2, APEX2, APLN, APOO, APOOL, AR, ARAF, ARHGAP36, ARHGAP4, ARHGAP6, ARHGEF6, ARHGEF9, ARL13A, ARMCX1, ARMCX2, ARMCX3, ARMCX4, ARMCX5, ARR3, ARSD, ARSF, ARSH, ARSL, ARX, ASB11, ASB12, ASB9, ATG4A, ATP11C, ATP1B4, ATP2B3, ATP6AP1, ATP6AP2, ATP7A, ATRX, ATXN3L, AWAT1, AWAT2, BCAP31, BCOR, BCORL1, BEND2, BEX1, BEX2, BEX3, BEX4, BEX5, BGN, BMP15, BMX, BRCC3, BRS3, BRWD3, BTK, C1GALT1C1, CA5B, CACNA1F, CAPN6, CASK, CBLL2, CCDC120, CCDC160, CCDC22, CCNB3, CCNQ, CD40LG, CD99L2, CDK16, CDKL5, CDX4, CENPI, CETN2, CFAP47, CFP, CHIC1, CHM, CHRDL1, CHST7, CITED1, CLCN4, CLCN5, CLDN2, CLIC2, CLTRN, CMC4, CNGA2, CNKSR2, COL4A5, COL4A6, COX7B, CPXCR1, CSTF2, CTPS2, CUL4B, CXCR3, CYBB, CYLC1, CYSLTR1, DACH2, DCAF12L1, DCAF12L2, DCX, DDX3X, DDX53, DGAT2L6, DGKK, DIAPH2, DKC1, DLG3, DMD, DNAAF6, DNASE1L1, DOCK11, DRP2, DUSP9, DYNLT3, EDA, EDA2R, EFHC2, EFNB1, EGFL6, EIF1AX, EIF2S3, ELF4, ELK1, EMD, ENOX2, ERCC6L, ESX1, F8, F9, FAAH2, FAM120C, FAM199X, FAM3A, FAM47A, FAM50A, FANCB, FATE1, FGD1, FGF13, FGF16, FHL1, FLNA, FMR1, FMR1NB, FOXO4, FOXP3, FOXR2, FRMD7, FRMPD4, FTHL17, FTSJ1, FUNDC1, FUNDC2, G6PD, GAB3, GABRA3, GABRE, GABRQ, GAGE1, GATA1, GCNA, GDI1, GDPD2, GEMIN8, GK, GLA, GLOD5, GLRA2, GLUD2, GNL3L, GPC3, GPC4, GPKOW, GPM6B, GPR101, GPR119, GPR143, GPR173, GPR174, GPR34, GPR50, GPR82, GPRASP1, GPRASP2, GRIA3, GRIPAP1, GRPR, GSPT2, GUCY2F, GYG2, H2BW1, H2BW2, HAUS7, HCCS, HCFC1, HDAC6, HDAC8, HDX, HEPH, HMGB3, HMGN5, HPRT1, HS6ST2, HSD17B10, HTATSF1, HTR2C, HUWE1, IDH3G, IDS, IGBP1, IGSF1, IKBKG, IL13RA1, IL13RA2, IL1RAPL1, IL1RAPL2, IL2RG, INTS6L, IQSEC2, IRAK1, IRS4, ITGB1BP2, ITIH6, ITM2A, JADE3, KCND1, KCNE5, KDM5C, KDM6A, KIAA1210, KIF4A, KLF8, KLHL13, KLHL15, KLHL34, KLHL4, KRABD4, L1CAM, LAGE3, LAMP2, LANCL3, LAS1L, LHFPL1, LONRF3, LPAR4, LRCH2, LUZP4, MAGEA1, MAGEA10, MAGEA11, MAGEA4, MAGEA8, MAGEB1, MAGEB10, MAGEB16, MAGEB17, MAGEB18, MAGEB2, MAGEB3, MAGEB4, MAGEB5, MAGEC1, MAGEC2, MAGEC3, MAGED1, MAGED2, MAGEE1, MAGEE2, MAGEH1, MAGIX, MAGT1, MAMLD1, MAOA, MAOB, MAP3K15, MAP7D2, MAP7D3, MBNL3, MBTPS2, MCF2, MCTS1, MECP2, MED12, MED14, MID1, MID1IP1, MID2, MMGT1, MORC4, MOSPD1, MOSPD2, MPC1L, MPP1, MSL3, MSN, MTCP1, MTM1, MTMR1, MTMR8, NAA10, NALF2, NAP1L2, NAP1L3, NDP, NDUFA1, NDUFB11, NEXMIF, NHS, NHSL2, NKAP, NKRF, NLGN3, NLGN4X, NONO, NOX1, NR0B1, NRK, NSDHL, NUP62CL, NXF3, NXT2, NYX, OCRL, OFD1, OGT, OPHN1, OPN1LW, OR13H1, OTC, OTUD5, OTUD6A, P2RY10, P2RY4, PABIR2, PABIR3, PABPC5, PAGE1, PAGE4, PAK3, PASD1, PBDC1, PCDH11X, PCDH19, PCSK1N, PCYT1B, PDHA1, PDK3, PDZD11, PDZD4, PFKFB1, PGK1, PGRMC1, PHEX, PHF6, PHF8, PHKA1, PHKA2, PIGA, PIM2, PIN4, PIR, PJA1, PLAC1, PLP1, PLP2, PLS3, PLXNA3, PLXNB3, PNCK, PNMA5, PNPLA4, POF1B, POLA1, PORCN, PPEF1, PPP1R3F, PQBP1, PRAF2, PRDX4, PRICKLE3, PRPS1, PRPS2, PRRG1, PRRG3, PSMD10, PTCHD1, PUDP, PWWP3B, RAB33A, RAB39B, RAB41, RAB9A, RAB9B, RAI2, RAP2C, RBBP7, RBM10, RBM3, RBM41, RBMX, RBMX2, RBMXL3, RENBP, REPS2, RGN, RHOXF1, RIBC1, RIPPLY1, RLIM, RNF113A, RNF128, RP2, RPA4, RPGR, RPL10, RPL36A, RPL39, RPS4X, RPS6KA3, RPS6KA6, RRAGB, RS1, RTL3, RTL4, RTL5, RTL9, S100G, SAGE1, SASH3, SAT1, SATL1, SCML1, SCML2, SERPINA7, SH2D1A, SH3BGRL, SH3KBP1, SHROOM2, SHROOM4, SLC10A3, SLC16A2, SLC25A14, SLC25A43, SLC25A5, SLC35A2, SLC38A5, SLC6A14, SLC7A3, SLC9A6, SLC9A7, SLITRK2, SLITRK4, SMARCA1, SMC1A, SMIM10, SMIM9, SMPX, SMS, SNX12, SOWAHD, SOX3, SPANXN4, SPANXN5, SPIN3, SPIN4, SRPK3, SRPX, SRPX2, SSR4, STAG2, STARD8, STK26, STS, SYAP1, SYN1, SYP, SYTL4, SYTL5, TAB3, TAF1, TAF7L, TAF9B, TBC1D25, TBC1D8B, TBL1X, TBX22, TCEAL1, TCEAL5, TCEAL7, TCEAL8, TCEAL9, TCEANC, TENM1, TENT5D, TEX11, TEX13A, TEX13B, TEX28, TFDP3, TFE3, THOC2, TIMM17B, TIMM8A, TIMP1, TKTL1, TLR7, TLR8, TMEM164, TMEM185A, TMEM187, TMEM255A, TMEM31, TMEM35A, TMEM47, TMLHE, TMSB15A, TMSB15B, TMSB4X, TNMD, TRAPPC2, TREX2, TRMT2B, TRO, TRPC5, TRPC5OS, TSC22D3, TSPAN6, TSPAN7, TSPYL2, TSR2, TXLNG, UBA1, UBE2A, UBL4A, UBQLN2, UPF3B, UPRT, USP11, USP26, USP27X, USP51, USP9X, UTP14A, UXT, VBP1, VCF2, VEGFD, VGLL1, VMA21, VSIG1, VSIG4, WDR13, WDR44, WDR45, WNK3, WWC3, XAGE3, XIAP, XK, XKRX, XPNPEP2, YIPF6, YY2, ZBTB33, ZC3H12B, ZC4H2, ZCCHC12, ZCCHC13, ZCCHC18, ZDHHC15, ZDHHC9, ZFP92, ZFX, ZIC3, ZMAT1, ZMYM3, ZNF157, ZNF182, ZNF185, ZNF275, ZNF280C, ZNF41, ZNF449, ZNF630, ZNF674, ZNF711, ZNF75D, ZNF81, ZRSR2

Column: supp_msv225_TableS1-2.xlsx-XCI_data_pooled-Table_S1_XCI_and_Y_status_assignments_across_studies
Caption: Supplementary Data
Genes (721): ABCB7, ABCD1, ACE2, ACOT9, ACSL4, ACTRT1, ADGRG2, ADGRG4, AFF2, AGTR2, AIFM1, AKAP14, AKAP17A, AKAP4, ALAS2, ALG13, AMELX, AMER1, AMMECR1, AMOT, ANOS1, AP1S2, APEX2, APLN, APOO, APOOL, AR, ARAF, ARHGAP36, ARHGAP4, ARHGAP6, ARHGEF6, ARHGEF9, ARMCX1, ARMCX2, ARMCX3, ARMCX4, ARMCX5, ARMCX6, ARR3, ARSD, ARSF, ARSH, ARSL, ARX, ASB11, ASB12, ASB9, ASMT, ASMTL, ATG4A, ATP11C, ATP1B4, ATP2B3, ATP6AP1, ATP6AP2, ATP7A, ATRX, AVPR2, AWAT1, BCAP31, BCOR, BCORL1, BEND2, BEX1, BEX2, BEX3, BEX4, BEX5, BGN, BMP15, BMX, BRCC3, BRS3, BRWD3, BTK, C1GALT1C1, CA5B, CACNA1F, CAPN6, CASK, CBLL2, CCDC120, CCDC22, CCNB3, CCNQ, CD40LG, CD99, CD99L2, CDK16, CDKL5, CDX4, CENPI, CETN2, CFAP47, CFP, CHIC1, CHM, CHRDL1, CHST7, CITED1, CLCN4, CLCN5, CLDN2, CLIC2, CLTRN, CMC4, CNGA2, CNKSR2, COL4A5, COL4A6, COX7B, CPXCR1, CSAG1, CSAG2, CSF2RA, CSTF2, CT45A2, CT45A3, CT45A5, CT45A6, CT47A1, CT47A10, CT47A11, CT47A2, CT47A3, CT47A4, CT47A5, CT47A6, CT47A7, CT47A8, CT47A9, CT55, CT83, CTAG1A, CTAG1B, CTAG2, CTPS2, CUL4B, CXCR3, CYBB, CYLC1, CYSLTR1, DACH2, DCAF12L1, DCAF12L2, DCAF8L1, DCX, DDX3X, DDX53, DGAT2L6, DHRSX, DIAPH2, DKC1, DLG3, DMD, DMRTC1, DMRTC1B, DNAAF6, DNASE1L1, DOCK11, DRP2, DUSP21, DUSP9, DYNLT3, EBP, EDA, EDA2R, EFNB1, EGFL6, EIF1AX, EIF2S3, ELF4, ELK1, EMD, ENOX2, ERAS, ERCC6L, ESX1, F8, F8A1, F9, FAAH2, FAM120C, FAM133A, FAM156A, FAM199X, FAM3A, FAM47A, FAM47B, FAM47C, FAM50A, FAM9A, FAM9B, FAM9C, FANCB, FATE1, FGD1, FGF13, FHL1, FLNA, FMR1, FMR1NB, FOXO4, FOXP3, FRMD7, FRMPD3, FRMPD4, FTHL17, FTSJ1, FUNDC1, FUNDC2, GAB3, GABRA3, GABRE, GABRQ, GAGE1, GAGE10, GAGE12C, GAGE12E, GAGE12F, GAGE12G, GAGE12H, GAGE12J, GAGE2C, GAGE2D, GATA1, GCNA, GDI1, GDPD2, GEMIN8, GJB1, GK, GLA, GLRA2, GLUD2, GNL3L, GPC4, GPKOW, GPM6B, GPR101, GPR119, GPR143, GPR173, GPR174, GPR34, GPR50, GPR82, GPRASP1, GPRASP2, GPRASP3, GRIA3, GRIPAP1, GRPR, GSPT2, GTPBP6, GUCY2F, GYG2, H2AB1, H2AB2, H2AB3, H2BW1, HAUS7, HCCS, HCFC1, HDAC6, HDAC8, HDX, HEPH, HMGB3, HMGN5, HNRNPH2, HPRT1, HSD17B10, HSFX1, HTATSF1, HTR2C, HUWE1, IDH3G, IDS, IGBP1, IGSF1, IKBKG, IL13RA1, IL13RA2, IL1RAPL1, IL1RAPL2, IL2RG, IL3RA, IL9R, INTS6L, IQSEC2, IRAK1, IRS4, ITGB1BP2, ITIH6, ITM2A, JADE3, KCND1, KCNE5, KDM5C, KDM6A, KIF4A, KLF8, KLHL13, KLHL15, KLHL34, KLHL4, KRABD4, L1CAM, LAGE3, LAMP2, LANCL3, LAS1L, LDOC1, LHFPL1, LONRF3, LPAR4, LRCH2, LUZP4, MAGEA1, MAGEA10, MAGEA12, MAGEA2B, MAGEA3, MAGEA6, MAGEA8, MAGEA9, MAGEA9B, MAGEB1, MAGEB10, MAGEB16, MAGEB18, MAGEB2, MAGEB3, MAGEB4, MAGEB6, MAGEC1, MAGEC2, MAGEC3, MAGED1, MAGED2, MAGED4, MAGED4B, MAGEE2, MAGEH1, MAGIX, MAGT1, MAMLD1, MAOA, MAOB, MAP3K15, MAP7D2, MAP7D3, MBNL3, MBTPS2, MCF2, MCTS1, MECP2, MED12, MED14, MID1, MID1IP1, MID2, MMGT1, MORC4, MORF4L2, MOSPD1, MOSPD2, MPC1L, MPP1, MSL3, MSN, MTM1, MTMR1, MTMR8, MXRA5, NAA10, NALF2, NAP1L2, NAP1L3, NDP, NDUFA1, NDUFB11, NEXMIF, NHS, NHSL2, NKAP, NKRF, NLGN3, NLGN4X, NONO, NOX1, NR0B1, NSDHL, NUDT10, NUDT11, NUP62CL, NXF2, NXF2B, NXF3, NXT2, NYX, OCRL, OFD1, OGT, OPHN1, OPN1LW, OPN1MW, OPN1MW2, OR13H1, OTC, OTUD5, OTUD6A, P2RY10, P2RY4, P2RY8, PABIR2, PABIR3, PABPC1L2A, PABPC1L2B, PABPC5, PAGE1, PAGE2, PAGE2B, PAGE4, PAGE5, PAK3, PASD1, PBDC1, PCDH11X, PCDH19, PCSK1N, PCYT1B, PDHA1, PDK3, PDZD11, PDZD4, PFKFB1, PGAM4, PGK1, PGRMC1, PHEX, PHF6, PHF8, PHKA1, PHKA2, PIGA, PIM2, PIN4, PIR, PJA1, PLAC1, PLCXD1, PLP1, PLP2, PLS3, PLXNA3, PLXNB3, PNCK, PNMA3, PNMA5, PNMA6A, PNPLA4, POF1B, POLA1, PORCN, POU3F4, PPEF1, PPP1R3F, PPP2R3B, PQBP1, PRAF2, PRDX4, PRICKLE3, PRKX, PRPS1, PRPS2, PRRG1, PRRG3, PSMD10, PTCHD1, PUDP, PWWP3B, RAB33A, RAB39B, RAB40A, RAB40AL, RAB41, RAB9A, RAB9B, RAI2, RAP2C, RBBP7, RBM10, RBM3, RBM41, RBMX, RBMX2, RENBP, REPS2, RGN, RHOXF1, RHOXF2, RHOXF2B, RIBC1, RIPPLY1, RLIM, RNF113A, RNF128, RP2, RPA4, RPGR, RPL10, RPL36A, RPL39, RPS4X, RPS6KA3, RPS6KA6, RRAGB, RS1, RTL3, RTL4, RTL5, RTL8A, RTL8B, RTL8C, S100G, SAGE1, SASH3, SAT1, SATL1, SCML1, SCML2, SEPTIN6, SH2D1A, SH3BGRL, SH3KBP1, SHOX, SHROOM2, SHROOM4, SLC10A3, SLC16A2, SLC25A14, SLC25A43, SLC25A5, SLC25A53, SLC25A6, SLC35A2, SLC38A5, SLC6A14, SLC6A8, SLC7A3, SLC9A6, SLC9A7, SLITRK2, SLITRK4, SMARCA1, SMC1A, SMIM10, SMPX, SMS, SNX12, SOWAHD, SOX3, SPACA5, SPACA5B, SPANXA1, SPANXA2, SPANXB1, SPANXC, SPANXD, SPANXN1, SPANXN2, SPANXN3, SPANXN5, SPIN2A, SPIN2B, SPIN3, SPIN4, SPRY3, SRPK3, SRPX, SRPX2, SSR4, SSX1, SSX2, SSX3, SSX4, SSX4B, SSX5, STAG2, STARD8, STK26, STS, SUV39H1, SYAP1, SYN1, SYP, SYTL4, SYTL5, TAB3, TAF1, TAF7L, TAF9B, TBC1D25, TBC1D8B, TBL1X, TBX22, TCEAL1, TCEAL2, TCEAL4, TCEAL5, TCEAL6, TCEAL7, TCEAL8, TCEAL9, TCEANC, TENM1, TENT5D, TEX11, TEX13B, TEX28, TFE3, TGIF2LX, THOC2, TIMM17B, TIMM8A, TIMP1, TKTL1, TLR7, TLR8, TMEM164, TMEM185A, TMEM187, TMEM255A, TMEM31, TMEM35A, TMEM47, TMLHE, TMSB15A, TMSB15B, TMSB4X, TNMD, TRAPPC2, TREX2, TRMT2B, TRO, TRPC5, TSC22D3, TSPAN6, TSPAN7, TSPYL2, TSR2, TXLNG, UBA1, UBE2A, UBE2NL, UBL4A, UBQLN2, UPF3B, UPRT, USP11, USP26, USP27X, USP9X, UTP14A, UXT, VAMP7, VBP1, VCF2, VCX, VCX2, VCX3A, VEGFD, VGLL1, VMA21, VSIG1, VSIG4, WAS, WDR13, WDR44, WDR45, WNK3, WWC3, XAGE1B, XAGE2, XAGE3, XAGE5, XG, XIAP, XK, XKRX, XPNPEP2, YIPF6, YY2, ZBED1, ZBTB33, ZC4H2, ZCCHC12, ZCCHC13, ZDHHC15, ZDHHC9, ZFX, ZIC3, ZMAT1, ZMYM3, ZNF157, ZNF182, ZNF185, ZNF275, ZNF280C, ZNF41, ZNF449, ZNF630, ZNF711, ZNF75D, ZNF81, ZRSR2, ZXDA, ZXDB

Column: supp_msv225_TableS1-2.xlsx-XCI_data_pooled-Unnamed_1
Caption: Supplementary Data
Genes (379): ABCB7, ABCD1, ACOT9, ACSL4, AIFM1, AKAP14, AKAP17A, ALAS2, AMMECR1, AMOT, ANOS1, AP1S2, APEX2, APLN, APOOL, AR, ARAF, ARHGAP4, ARHGAP6, ARHGEF6, ARMCX1, ARMCX2, ARMCX3, ARMCX4, ARR3, ARSD, ARSL, ASB11, ASB12, ASMTL, ATG4A, ATP11C, ATP2B3, ATP6AP1, ATP6AP2, ATP7A, ATRX, AVPR2, BCOR, BEX1, BEX2, BEX3, BEX4, BGN, BRCC3, BRS3, BTK, C1GALT1C1, CA5B, CACNA1F, CCDC120, CCDC22, CCNB3, CD40LG, CD99, CD99L2, CDK16, CDKL5, CENPI, CETN2, CFP, CHIC1, CHRDL1, CHST7, CITED1, CLCN4, CLCN5, CLDN2, CLIC2, CLTRN, COL4A6, COX7B, CSTF2, CTPS2, CUL4B, CXCR3, DDX3X, DHRSX, DKC1, DLG3, DMD, DNASE1L1, DOCK11, DRP2, DUSP21, DUSP9, DYNLT3, EBP, EDA, EDA2R, EFNB1, EIF1AX, EIF2S3, ELF4, ELK1, EMD, ENOX2, F8, F8A1, FAM156A, FAM3A, FAM50A, FAM9C, FANCB, FGD1, FHL1, FLNA, FMR1, FOXO4, FOXP3, FRMPD4, FTSJ1, FUNDC1, FUNDC2, GAB3, GABRE, GATA1, GCNA, GEMIN8, GK, GLA, GLRA2, GLUD1, GPC4, GPKOW, GPM6B, GPR143, GPR173, GPR34, GPRASP2, GRIPAP1, GRPR, GSPT2, GTPBP6, GYG2, HCCS, HCFC1, HDAC6, HMGB3, HNRNPH2, HPRT1, HSD17B10, HTATSF1, HUWE1, IDH3G, IDS, IGBP1, IKBKG, IL13RA1, IL9R, INTS6L, IRAK1, ITGB1BP2, ITM2A, JADE3, KCND1, KCNE5, KDM5C, KIF4A, KLF8, KLHL13, KLHL15, L1CAM, LAGE3, LAMP2, LDOC1, LHFPL1, LONRF3, LPAR4, LRCH2, MAGEA8, MAGED2, MAGEE1, MAGEH1, MAOA, MBNL3, MCTS1, MECP2, MED12, MED14, MID1, MORC4, MOSPD1, MOSPD2, MPP1, MSL3, MSN, MTCP1, MTM1, MTMR1, MTMR8, NAP1L2, NAP1L3, NDUFB11, NEXMIF, NHS, NKAP, NKRF, NLGN3, NLGN4X, NONO, NSDHL, NUDT10, NUDT11, NXF3, NXT2, OCRL, OFD1, OGT, OPHN1, OTC, PAK3, PCSK1N, PCYT1B, PDHA1, PDK3, PFKFB1, PGK1, PGRMC1, PHEX, PHF6, PHF8, PHKA1, PHKA2, PIGA, PIM2, PIN4, PIR, PJA1, PLAC1, PLCXD1, PLP1, PLP2, PLS3, PLXNA3, PLXNB3, PNMA5, PNMA6A, PNPLA4, POLA1, PORCN, PPP1R3F, PPP2R3B, PQBP1, PRAF2, PRDX4, PRICKLE3, PRKX, PRPS1, PRPS2, PRRG1, PSMD10, PUDP, RAB39B, RAB40A, RAB9A, RAB9B, RAI2, RBBP7, RBM10, RBM3, RBMX, RBMX2, RENBP, REPS2, RGN, RIBC1, RLIM, RP2, RPA4, RPGR, RPL10, RPL36A, RPL39, RPS4X, RPS6KA3, RPS6KA6, RRAGB, RS1, RTL5, RTL8C, S100G, SAT1, SATL1, SCML1, SCML2, SEPTIN6, SH3BGRL, SH3KBP1, SHOX, SLC10A3, SLC16A2, SLC25A14, SLC25A5, SLC25A6, SLC35A2, SLC38A5, SLC9A6, SLC9A7, SLITRK2, SMARCA1, SMC1A, SMS, SNX12, SPIN2A, SPIN3, SPRY3, SRPK3, SRPX, SRPX2, SSR4, STAG2, STARD8, STK26, STS, SUV39H1, SYAP1, SYN1, SYP, SYTL4, SYTL5, TAB3, TAF1, TAF9B, TBC1D25, TBL1X, TCEAL1, TCEAL9, TENM1, TFE3, THOC2, TIMM17B, TIMM8A, TIMP1, TKTL1, TMEM185A, TMEM47, TMLHE, TRAPPC2, TREX2, TRO, TRPC5, TSC22D3, TSPAN6, TSPAN7, TSPYL2, TSR2, UBA1, UBE2A, UBQLN2, UPF3B, USP11, USP9X, UTP14A, UXT, VAMP7, VBP1, WAS, WDR13, WDR45, XG, XIAP, XPNPEP2, YY2, ZBED1, ZBTB33, ZC4H2, ZDHHC9, ZFX, ZMYM3, ZNF157, ZNF182, ZNF185, ZNF275, ZNF41, ZNF75D, ZNF81, ZXDA, ZXDB

Column: supp_msv225_TableS1-2.xlsx-XCI_data_pooled-Unnamed_3
Caption: Supplementary Data
Genes (683): ABCB7, ABCD1, ACE2, ACOT9, ACTRT1, ADGRG2, ADGRG4, AFF2, AGTR2, AIFM1, AKAP14, AKAP17A, AKAP4, ALAS2, ALG13, AMELX, AMER1, AMMECR1, AMOT, ANOS1, AP1S2, APEX2, APOO, AR, ARAF, ARHGAP4, ARHGAP6, ARHGEF6, ARHGEF9, ARMCX1, ARMCX2, ARMCX3, ARMCX5, ARMCX6, ARR3, ARSD, ARSF, ARSH, ARSL, ARX, ASB11, ASB12, ASB9, ASMT, ASMTL, ATG4A, ATP11C, ATP1B4, ATP2B3, ATP6AP1, ATP6AP2, ATP7A, ATRX, AVPR2, AWAT1, BCAP31, BCOR, BCORL1, BEND2, BEX1, BEX2, BEX3, BEX4, BEX5, BGN, BMP15, BMX, BRS3, BRWD3, BTK, C1GALT1C1, CA5B, CACNA1F, CAPN6, CASK, CBLL2, CCDC120, CCDC22, CCNB3, CD40LG, CD99, CD99L2, CDK16, CDKL5, CDX4, CENPI, CETN2, CFP, CHM, CHRDL1, CHST7, CITED1, CLCN4, CLCN5, CLDN2, CLIC2, CLTRN, CNGA2, CNKSR2, COL4A5, COX7B, CPXCR1, CSAG1, CSAG2, CSF2RA, CSTF2, CT47A1, CT47A10, CT47A11, CT47A2, CT47A3, CT47A4, CT47A5, CT47A6, CT47A7, CT47A8, CT47A9, CTAG1A, CTAG1B, CTAG2, CTPS2, CUL4B, CXCR3, CYBB, CYLC1, CYSLTR1, DACH2, DCAF12L1, DCAF12L2, DCAF8L1, DCX, DDX3X, DDX53, DGAT2L6, DHRSX, DIAPH2, DKC1, DLG3, DMD, DMRTC1, DMRTC1B, DNASE1L1, DOCK11, DRP2, DUSP21, DUSP9, DYNLT3, EBP, EDA, EDA2R, EFNB1, EGFL6, EIF1AX, EIF2S3, ELF4, ELK1, EMD, ENOX2, ERAS, ERCC6L, ESX1, F8, F8A1, F9, FAAH2, FAM120C, FAM133A, FAM156A, FAM3A, FAM47A, FAM47B, FAM47C, FAM50A, FAM9A, FAM9B, FAM9C, FANCB, FATE1, FGD1, FGF13, FHL1, FLNA, FMR1, FMR1NB, FOXO4, FOXP3, FRMD7, FRMPD4, FTHL17, FTSJ1, FUNDC1, FUNDC2, GAB3, GABRA3, GABRE, GABRQ, GAGE1, GAGE10, GAGE12C, GAGE12E, GAGE12F, GAGE12G, GAGE12H, GAGE12J, GAGE2C, GAGE2D, GATA1, GCNA, GDI1, GDPD2, GEMIN8, GJB1, GK, GLA, GLRA2, GLUD2, GNL3L, GPC4, GPKOW, GPM6B, GPR101, GPR119, GPR143, GPR173, GPR174, GPR34, GPR50, GPR82, GPRASP1, GPRASP2, GPRASP3, GRIA3, GRIPAP1, GRPR, GSPT2, GUCY2F, GYG2, H2AB1, H2AB2, H2AB3, H2BW1, HAUS7, HCCS, HCFC1, HDAC6, HDAC8, HDX, HEPH, HMGB3, HMGN5, HNRNPH2, HPRT1, HSD17B10, HSFX1, HTATSF1, HTR2C, HUWE1, IDH3G, IDS, IGBP1, IGSF1, IKBKG, IL13RA1, IL13RA2, IL1RAPL1, IL1RAPL2, IL2RG, IL3RA, IL9R, INTS6L, IQSEC2, IRAK1, IRS4, ITGB1BP2, ITIH6, ITM2A, JADE3, KCND1, KCNE5, KDM5C, KDM6A, KIF4A, KLF8, KLHL13, KLHL15, KLHL34, KLHL4, KRABD4, L1CAM, LAGE3, LAMP2, LANCL3, LAS1L, LDOC1, LHFPL1, LONRF3, LPAR4, LUZP4, MAGEA1, MAGEA10, MAGEA12, MAGEA2, MAGEA3, MAGEA4, MAGEA6, MAGEA8, MAGEA9, MAGEB1, MAGEB10, MAGEB16, MAGEB18, MAGEB2, MAGEB3, MAGEB4, MAGEB6, MAGEC1, MAGEC2, MAGEC3, MAGED1, MAGED2, MAGED4B, MAGEE1, MAGEE2, MAGEH1, MAGT1, MAMLD1, MAOA, MAOB, MAP3K15, MAP7D2, MAP7D3, MBNL3, MBTPS2, MCF2, MCTS1, MECP2, MED12, MED14, MID1, MID1IP1, MID2, MMGT1, MORC4, MORF4L2, MOSPD1, MOSPD2, MPP1, MSL3, MSN, MTCP1, MTM1, MTMR1, MTMR8, MXRA5, NAA10, NALF2, NAP1L2, NAP1L3, NDP, NDUFA1, NDUFB11, NEXMIF, NHS, NHSL2, NKAP, NKRF, NLGN3, NLGN4X, NONO, NOX1, NR0B1, NSDHL, NUDT10, NUDT11, NUP62CL, NXF2, NXF2B, NXF3, NXT2, NYX, OCRL, OFD1, OGT, OPHN1, OPN1LW, OPN1MW, OPN1MW2, OR13H1, OTC, OTUD5, OTUD6A, P2RY10, P2RY4, P2RY8, PABIR2, PABIR3, PABPC1L2A, PABPC1L2B, PABPC5, PAGE1, PAGE2, PAGE2B, PAGE4, PAGE5, PAK3, PASD1, PCDH11X, PCDH19, PCSK1N, PCYT1B, PDHA1, PDK3, PDZD11, PDZD4, PFKFB1, PGAM4, PGK1, PGRMC1, PHEX, PHF6, PHF8, PHKA1, PHKA2, PIGA, PIM2, PIN4, PIR, PJA1, PLAC1, PLCXD1, PLP1, PLP2, PLS3, PLXNA3, PLXNB3, PNCK, PNMA3, PNMA5, PNMA6A, PNPLA4, POF1B, POLA1, PORCN, POU3F4, PPEF1, PPP1R3F, PPP2R3B, PQBP1, PRAF2, PRDX4, PRICKLE3, PRKX, PRPS1, PRPS2, PRRG1, PRRG3, PSMD10, PTCHD1, RAB33A, RAB39B, RAB40A, RAB40AL, RAB41, RAB9A, RAB9B, RAI2, RAP2C, RBBP7, RBM10, RBM3, RBM41, RBMX, RBMX2, RENBP, REPS2, RGN, RHOXF1, RHOXF2, RHOXF2B, RIBC1, RLIM, RNF113A, RNF128, RP2, RPA4, RPGR, RPL10, RPL36A, RPL39, RPS4X, RPS6KA3, RPS6KA6, RRAGB, RS1, RTL3, RTL4, RTL8A, RTL8B, RTL8C, S100G, SAGE1, SASH3, SAT1, SATL1, SCML1, SCML2, SEPTIN6, SH2D1A, SH3BGRL, SH3KBP1, SHOX, SHROOM2, SHROOM4, SLC10A3, SLC16A2, SLC25A14, SLC25A43, SLC25A5, SLC25A53, SLC25A6, SLC35A2, SLC38A5, SLC6A14, SLC6A8, SLC7A3, SLC9A6, SLC9A7, SLITRK2, SLITRK4, SMARCA1, SMC1A, SMPX, SMS, SNX12, SOWAHD, SOX3, SPACA5, SPACA5B, SPANXA1, SPANXA2, SPANXB1, SPANXC, SPANXD, SPANXN1, SPANXN2, SPANXN3, SPANXN5, SPIN2A, SPIN2B, SPIN3, SPIN4, SPRY3, SRPK3, SRPX, SRPX2, SSR4, SSX1, SSX2, SSX3, SSX4, SSX4B, SSX5, STAG2, STARD8, STK26, STS, SUV39H1, SYAP1, SYN1, SYP, SYTL4, SYTL5, TAB3, TAF1, TAF7L, TAF9B, TBC1D25, TBC1D8B, TBL1X, TBX22, TCEAL1, TCEAL2, TCEAL4, TCEAL5, TCEAL7, TCEAL8, TCEAL9, TENM1, TENT5D, TEX11, TEX13B, TEX28, TFE3, TGIF2LX, THOC2, TIMM17B, TIMM8A, TIMP1, TKTL1, TLR7, TLR8, TMEM164, TMEM185A, TMEM187, TMEM255A, TMEM31, TMEM35A, TMEM47, TMLHE, TMSB15A, TMSB4X, TNMD, TREX2, TRMT2B, TRO, TRPC5, TSC22D3, TSPAN6, TSPAN7, TSPYL2, TSR2, UBA1, UBE2A, UBE2NL, UBQLN2, UPF3B, UPRT, USP11, USP26, USP9X, UTP14A, UXT, VAMP7, VBP1, VCF2, VCX, VCX2, VCX3A, VEGFD, VGLL1, VMA21, VSIG1, VSIG4, WAS, WDR13, WDR44, WDR45, WNK3, WWC3, XAGE1B, XAGE2, XAGE3, XAGE5, XG, XIAP, XK, XKRX, XPNPEP2, YIPF6, YY2, ZBED1, ZBTB33, ZC4H2, ZCCHC12, ZCCHC13, ZDHHC15, ZDHHC9, ZFX, ZIC3, ZMAT1, ZMYM3, ZNF157, ZNF182, ZNF280C, ZNF41, ZNF449, ZNF630, ZNF711, ZNF75D, ZNF81, ZRSR2, ZXDA, ZXDB

Column: supp_msv225_TableS1-2.xlsx-XCI_data_pooled-Unnamed_5
Caption: Supplementary Data
Genes (359): ABCB7, ACOT9, ACSL4, AFF2, AIFM1, ALG13, AMER1, AMMECR1, ANOS1, AP1S2, APEX2, APLN, APOO, APOOL, AR, ARAF, ARHGAP6, ARHGEF6, ARHGEF9, ARMCX1, ARMCX2, ARMCX3, ARMCX4, ARMCX5, ARMCX6, ARSD, ATG4A, ATP6AP1, ATP6AP2, ATP7A, ATRX, BCAP31, BCOR, BEX4, BRWD3, BTK, C1GALT1C1, CA5B, CASK, CCDC22, CDK16, CDKL5, CENPI, CETN2, CHST7, CITED1, CLCN5, CNKSR2, COL4A6, CSTF2, CTPS2, CUL4B, DACH2, DCAF12L2, DDX3X, DKC1, DLG3, DMD, DNASE1L1, DOCK11, DUSP9, DYNLT3, EBP, EDA, EFNB1, EIF1AX, EIF2S3, ELK1, EMD, ENOX2, ERCC6L, FAM120C, FAM156A, FAM199X, FAM3A, FAM50A, FANCB, FGD1, FHL1, FLNA, FMR1, FTSJ1, FUNDC1, FUNDC2, GAB3, GABRA3, GABRE, GABRQ, GDI1, GEMIN8, GLRA2, GNL3L, GPC4, GPKOW, GPM6B, GPR101, GPRASP1, GPRASP2, GPRASP3, GRIA3, GRIPAP1, GYG2, HAUS7, HCCS, HDAC6, HDAC8, HDX, HMGB3, HMGN5, HNRNPH2, HPRT1, HSD17B10, HTATSF1, HTR2C, HUWE1, IDS, IGBP1, IGSF1, IKBKG, IL13RA1, IL1RAPL1, IL1RAPL2, INTS6L, IQSEC2, IRAK1, IRS4, JADE3, KCND1, KDM5C, KDM6A, KIF4A, KLF8, KLHL13, KRABD4, L1CAM, LAGE3, LAMP2, LANCL3, LAS1L, LDOC1, LONRF3, MAGED2, MAGEE1, MAGEH1, MAGIX, MAGT1, MAMLD1, MAOA, MAP3K15, MAP7D3, MBNL3, MBTPS2, MCTS1, MECP2, MED12, MID1IP1, MID2, MMGT1, MORC4, MORF4L2, MOSPD1, MOSPD2, MPP1, MSL3, MSN, MTM1, MTMR1, MTMR8, MXRA5, NAA10, NALF2, NAP1L2, NAP1L3, NDUFA1, NDUFB11, NEXMIF, NHS, NHSL2, NKAP, NKRF, NLGN4X, NONO, NR0B1, NSDHL, NUDT10, NUP62CL, NXT2, OFD1, OGT, OPHN1, OTUD5, PABIR2, PABIR3, PABPC5, PAK3, PCDH11X, PCDH19, PCSK1N, PCYT1B, PDK3, PDZD11, PGK1, PGRMC1, PHF6, PHF8, PHKA1, PHKA2, PIGA, PIM2, PIR, PJA1, PLP2, PLS3, PLXNA3, PNCK, PNMA3, PNPLA4, POLA1, PORCN, POU3F4, PPP1R3F, PQBP1, PRAF2, PRDX4, PRKX, PRPS2, PRRG1, PRRG3, PSMD10, PUDP, RAB33A, RAB9A, RAB9B, RAI2, RAP2C, RBBP7, RBM10, RBM3, RBM41, RBMX, RBMX2, RIBC1, RLIM, RNF113A, RNF128, RP2, RPGR, RPL10, RPL36A, RPL39, RPS4X, RPS6KA3, RPS6KA6, RRAGB, RTL5, RTL8A, RTL8C, SCML1, SCML2, SH3KBP1, SHROOM2, SHROOM4, SLC10A3, SLC16A2, SLC25A14, SLC25A43, SLC25A53, SLC35A2, SLC7A3, SLC9A6, SLC9A7, SLITRK2, SLITRK4, SMARCA1, SMC1A, SMS, SNX12, SOWAHD, SOX3, SPACA5, SPIN2B, SPIN3, SPIN4, SRPX, SSR4, STAG2, STARD8, STK26, STS, SUV39H1, SYAP1, SYN1, SYP, SYTL4, TAB3, TAF1, TAF9B, TBC1D25, TBL1X, TBX22, TCEAL1, TCEAL8, TCEAL9, TCEANC, TFE3, THOC2, TIMM17B, TIMM8A, TMEM164, TMEM185A, TMEM255A, TMSB15B, TRAPPC2, TRMT2B, TRO, TSC22D3, TSPAN6, TSPAN7, TSPYL2, TSR2, TXLNG, UBA1, UBE2A, UBQLN2, UPF3B, UPRT, USP9X, UTP14A, UXT, VCF2, VMA21, WDR13, WDR44, WDR45, WNK3, WWC3, XIAP, XK, XKRX, YIPF6, ZBTB33, ZC4H2, ZCCHC12, ZDHHC15, ZDHHC9, ZFX, ZIC3, ZMAT1, ZMYM3, ZNF182, ZNF275, ZNF280C, ZNF41, ZNF449, ZNF630, ZNF711, ZNF81, ZRSR2, ZXDB

Column: supp_msv225_TableS1-2.xlsx-XCI_data_pooled-Unnamed_7
Caption: Supplementary Data
Genes (613): ABCB7, ABCD1, ACE2, ACOT9, ACSL4, ADGRG2, ADGRG4, AFF2, AGTR2, AIFM1, AKAP14, AKAP4, ALAS2, ALG13, AMELX, AMER1, AMMECR1, AMOT, ANOS1, AP1S2, APEX2, APLN, APOO, APOOL, AR, ARAF, ARHGAP36, ARHGAP4, ARHGAP6, ARHGEF6, ARHGEF9, ARMCX1, ARMCX2, ARMCX3, ARMCX4, ARMCX5, ARMCX6, ARR3, ARSD, ARSF, ARSH, ARSL, ARX, ASB11, ASB12, ASB9, ATG4A, ATP11C, ATP1B4, ATP2B3, ATP6AP1, ATP6AP2, ATP7A, ATRX, AVPR2, AWAT1, BCAP31, BCOR, BCORL1, BEND2, BEX4, BGN, BMP15, BMX, BRCC3, BRS3, BRWD3, BTK, C1GALT1C1, CA5B, CACNA1F, CAPN6, CASK, CCDC120, CCDC22, CCNB3, CCNQ, CD40LG, CD99L2, CDK16, CDKL5, CDX4, CENPI, CETN2, CFAP47, CFP, CHIC1, CHM, CHRDL1, CHST7, CITED1, CLCN4, CLCN5, CLDN2, CLIC2, CLTRN, CMC4, CNGA2, CNKSR2, COL4A5, COL4A6, COX7B, CPXCR1, CSAG1, CSAG2, CSTF2, CT55, CTAG1A, CTPS2, CUL4B, CXCR3, CYBB, CYLC1, CYSLTR1, DACH2, DCAF12L1, DCAF8L1, DCX, DDX3X, DDX53, DGAT2L6, DIAPH2, DKC1, DLG3, DMD, DMRTC1, DMRTC1B, DNAAF6, DNASE1L1, DOCK11, DRP2, DUSP9, DYNLT3, EBP, EDA, EDA2R, EFNB1, EGFL6, EIF1AX, EIF2S3, ELF4, ELK1, EMD, ENOX2, ERCC6L, ESX1, F8, F9, FAAH2, FAM120C, FAM133A, FAM156A, FAM199X, FAM3A, FAM47A, FAM47C, FAM50A, FAM9A, FAM9B, FAM9C, FANCB, FATE1, FGD1, FGF13, FHL1, FLNA, FMR1, FMR1NB, FOXO4, FOXP3, FRMD7, FRMPD3, FRMPD4, FTSJ1, FUNDC1, FUNDC2, GAB3, GABRA3, GABRE, GABRQ, GAGE1, GAGE10, GATA1, GCNA, GDI1, GDPD2, GEMIN8, GJB1, GK, GLA, GLRA2, GLUD2, GNL3L, GPC4, GPKOW, GPM6B, GPR143, GPR173, GPR34, GPR50, GPR82, GPRASP1, GPRASP2, GPRASP3, GRIA3, GRIPAP1, GRPR, GSPT2, GUCY2F, GYG2, H2BW1, HAUS7, HCCS, HCFC1, HDAC6, HDAC8, HDX, HEPH, HMGB3, HMGN5, HNRNPH2, HPRT1, HSD17B10, HSFX1, HTATSF1, HTR2C, HUWE1, IDH3G, IDS, IGBP1, IGSF1, IKBKG, IL13RA1, IL13RA2, IL1RAPL1, IL1RAPL2, IL2RG, INTS6L, IQSEC2, IRAK1, IRS4, ITGB1BP2, ITIH6, ITM2A, JADE3, KCND1, KDM5C, KDM6A, KIF4A, KLF8, KLHL13, KLHL15, KLHL34, KLHL4, KRABD4, L1CAM, LAMP2, LANCL3, LAS1L, LHFPL1, LONRF3, LPAR4, LRCH2, LUZP4, MAGEA1, MAGEA10, MAGEA12, MAGEA2B, MAGEA3, MAGEA6, MAGEA8, MAGEA9, MAGEA9B, MAGEB1, MAGEB10, MAGEB16, MAGEB18, MAGEB2, MAGEB3, MAGEB6, MAGEC1, MAGEC2, MAGEC3, MAGED1, MAGED2, MAGED4, MAGED4B, MAGIX, MAGT1, MAMLD1, MAOA, MAOB, MAP3K15, MAP7D2, MAP7D3, MBNL3, MBTPS2, MCF2, MCTS1, MECP2, MED12, MED14, MID1, MID1IP1, MID2, MMGT1, MORC4, MORF4L2, MOSPD1, MOSPD2, MPP1, MSL3, MSN, MTM1, MTMR1, MTMR8, MXRA5, NAA10, NALF2, NDP, NDUFA1, NDUFB11, NEXMIF, NHS, NHSL2, NKAP, NKRF, NLGN3, NLGN4X, NONO, NOX1, NR0B1, NSDHL, NUDT10, NUDT11, NUP62CL, NXF2, NXF2B, NXF3, NXT2, NYX, OCRL, OFD1, OGT, OPHN1, OPN1LW, OTC, OTUD5, P2RY10, PABIR2, PABIR3, PABPC1L2A, PABPC5, PAGE1, PAGE2, PAGE2B, PAGE4, PAGE5, PAK3, PASD1, PBDC1, PCDH11X, PCDH19, PCSK1N, PCYT1B, PDHA1, PDK3, PDZD11, PDZD4, PFKFB1, PGK1, PGRMC1, PHEX, PHF6, PHF8, PHKA1, PHKA2, PIGA, PIM2, PIN4, PIR, PJA1, PLAC1, PLP1, PLP2, PLS3, PLXNA3, PLXNB3, PNCK, PNMA3, PNMA5, PNPLA4, POF1B, POLA1, PORCN, POU3F4, PPEF1, PPP1R3F, PQBP1, PRAF2, PRDX4, PRICKLE3, PRKX, PRPS1, PRPS2, PRRG1, PRRG3, PSMD10, PTCHD1, PUDP, PWWP3B, RAB33A, RAB39B, RAB40A, RAB41, RAB9A, RAB9B, RAI2, RAP2C, RBBP7, RBM10, RBM3, RBM41, RBMX, RBMX2, RENBP, REPS2, RGN, RHOXF1, RHOXF2, RHOXF2B, RIBC1, RIPPLY1, RLIM, RNF128, RP2, RPGR, RPL10, RPL36A, RPL39, RPS4X, RPS6KA3, RPS6KA6, RRAGB, RS1, RTL3, RTL5, S100G, SAGE1, SASH3, SAT1, SATL1, SCML1, SCML2, SEPTIN6, SH2D1A, SH3BGRL, SH3KBP1, SHROOM2, SHROOM4, SLC10A3, SLC16A2, SLC25A14, SLC25A43, SLC25A5, SLC25A53, SLC35A2, SLC38A5, SLC6A14, SLC6A8, SLC7A3, SLC9A6, SLC9A7, SLITRK2, SLITRK4, SMARCA1, SMC1A, SMPX, SMS, SNX12, SOX3, SPANXA1, SPANXN1, SPANXN2, SPANXN3, SPIN3, SPIN4, SRPK3, SRPX, SRPX2, SSR4, SSX1, SSX2, SSX3, SSX4, SSX4B, SSX5, STAG2, STARD8, STK26, STS, SUV39H1, SYAP1, SYN1, SYP, SYTL4, SYTL5, TAB3, TAF1, TAF7L, TAF9B, TBC1D25, TBC1D8B, TBL1X, TBX22, TCEAL1, TCEAL2, TCEAL4, TCEAL5, TCEAL6, TCEANC, TENM1, TENT5D, TEX11, TEX28, TFE3, THOC2, TIMM17B, TIMM8A, TIMP1, TKTL1, TLR7, TLR8, TMEM164, TMEM185A, TMEM187, TMEM255A, TMEM31, TMEM35A, TMEM47, TMLHE, TMSB15A, TMSB15B, TNMD, TRAPPC2, TREX2, TRMT2B, TRO, TRPC5, TSC22D3, TSPAN6, TSPAN7, TSPYL2, TSR2, TXLNG, UBA1, UBE2A, UBL4A, UBQLN2, UPF3B, UPRT, USP11, USP26, USP27X, USP9X, UTP14A, UXT, VBP1, VCF2, VEGFD, VGLL1, VMA21, VSIG1, VSIG4, WAS, WDR13, WDR44, WDR45, WNK3, WWC3, XAGE2, XAGE3, XAGE5, XG, XIAP, XK, XKRX, XPNPEP2, YIPF6, YY2, ZBTB33, ZC4H2, ZCCHC12, ZDHHC15, ZDHHC9, ZFX, ZIC3, ZMAT1, ZMYM3, ZNF157, ZNF182, ZNF185, ZNF275, ZNF280C, ZNF41, ZNF449, ZNF630, ZNF711, ZNF75D, ZNF81, ZRSR2, ZXDA, ZXDB
